Gene lists read by software from the paper's tables and supplementary files (Rummagene). Names were converted to human gene symbols, whatever the organism studied; row order is not kept.

Genes (579): A1CF AANAT ABCA8 ABCD1 ACAP1 ACBD4 ACBD6 ADAMTS13 ADAMTS18 ADAMTSL1 ADAT2 ADPRH AGAP6 AGXT2 AIFM3 AKAP9 AKR7L ALAS2 ALKAL2 ANK2 ANKS1A APLN APOA5 AQP7 ARF4 ARHGAP30 ARHGAP31 ARMC2 ASB10 ASNSD1 ATP1A4 ATP2B3 ATP6V1F ATP8B4 AZGP1 B4GALT2 BAIAP2L1 BANF2 BARX2 BAX BICDL1 BLM BLOC1S1 BPIFB1 BRCA2 C13orf46 C19orf12 C4orf50 C5AR2 CA14 CA5B CACFD1 CACNA1C CACNG5 CAMK4 CAMTA2 CARD19 CASP14 CAV3 CCDC117 CCDC134 CCDC25 CCDC47 CCDC87 CCN4 CCNQ CCZ1B CD4 CD6 CD74 CD9 CDK5RAP3 CELF5 CELSR1 CENPS-CORT CENPX CERT1 CFAP276 CFAP45 CHID1 CHMP7 CHRNB1 CIAPIN1 CIMIP5 CISH CLCA2 CLCNKA CLK1 CLN6 CLOCK CLPB CMTM4 COL13A1 COL6A6 COQ9 COX5B CRACR2A CREBBP CREM CRNKL1 CSF1R CSF2 CTF1 CXADR CYC1 CYP2A7 CYP2F1 CYP3A43 CYREN CYSLTR1 DAZAP1 DCST2 DCTN4 DDIT4 DDX19A DDX54 DEFB134 DENND4C DEPDC5 DESI2 DGKE DHDDS DHX34 DLGAP1 DNMT3L DOCK3 DOLPP1 DPEP2 DPEP3 DQX1 DRC10 DRC8 DRC9 DRG2 DTYMK DUSP3 E4F1 EFCC1 EHBP1L1 EIF1AD EIF2B2 EIF2B3 EIF2B4 ELAPOR1 ELL3 ERCC2 ERI1 ESAM ESPL1 ESYT1 ETFB ETNPPL FABP7 FADS1 FADS2 FADS3 FAM153A FAM169A FAU FBRSL1 FBXL18 FBXL4 FBXO10 FCN1 FEN1 FERRY3 FKBP1A FOXF1 FRMPD1 FTL FXR2 GALNS GALR2 GAST GBF1 GCDH GCN1 GDA GDPD4 GEMIN4 GIPR GJA3 GJB4 GLOD4 GLYAT GMCL2 GOLGA6C GPAA1 GPC2 GPR156 GPR176 GPR19 GPR32 GPRIN1 GRIN2C GSTO2 H2AC20 H2AZ2 HAO2 HEATR6 HERPUD1 HIVEP2 HNRNPAB HOMER2 HSD3B2 HSPA13 HSPA14 HSPBAP1 HYCC1 HYDIN IFNA8 IFRD2 IGFN1 IHO1 IL4R IL6ST IMMT INSIG1 IP6K1 IPO13 IRF9 IRGM ITGB5 ITIH3 ITPR1 JAG2 JAKMIP3 JMJD6 JPH3 JPH4 KCNB1 KCTD7 KLHL30 LACTB LAPTM5 LDLRAD4 LGR5 LKAAEAR1 LMAN2L LRRC27 LRRC55 LRRC8E LSM4 LTBP4 LTK LURAP1 LY6K LY75 LZTR1 MACROH2A1 MAGEA8 MAJIN MAML1 MAN1B1 MAN2A2 MANF MAPK8IP1 MAPKBP1 MARCHF10 MARK4 MARS1 MED25 METAP1 METTL1 MGAT2 MIEF2 MIGA1 MILR1 MOV10 MRNIP MRPL10 MRPL42 MRPL44 MRPL48 MS4A8 MST1 MTARC1 MTSS1 MYCBP2 MYH10 MYL6B NABP2 NCBP2 NDRG1 NDUFAF2 NDUFS3 NFAT5 NFIA NIFK NIM1K NIPSNAP2 NISCH NOL6 NPLOC4 NPPB NPTX1 NSD1 NTRK1 NUBP2 NUDT16L1 NUP210L NUP85 NVL NXF1 NXN ODAD2 ONECUT2 ONECUT3 OR11H4 OR2C3 OR5K1 OTOF OTULINL PA2G4 PARK7 PARVG PASK PBRM1 PBX4 PCDHGA10 PCGF1 PCGF5 PCYT2 PDCD2 PDLIM2 PDPK1 PDPR PDS5A PER3 PFKFB4 PGAP2 PGM1 PHB1 PHF1 PHF19 PHF24 PIGG PIK3AP1 PIK3R3 PITPNM2 PKDREJ PKP1 PLA1A PLAAT2 PLD6 PLIN2 PNMA2 POC1B POLH POMT1 PPFIBP1 PPM1M PPP1R15A PPP5C PRDM7 PRICKLE1 PRUNE1 PSEN1 PSME4 PSRC1 PTCH2 PTPRT QRICH2 R3HDM2 RAB11FIP3 RAB3GAP2 RAB6B RABL2A RAC1 RAD21 RADIL RAET1E RALGPS1 RANBP6 RANBP9 RAP1A RAVER2 RBM48 RBPMS2 RDH5 RET RFPL3 RHBDD2 RIC8B RIOK3 RMC1 RMI2 RNASE7 RNF166 RNF175 RNF222 RNF41 RP9 RPA2 RPAP1 RPRD2 RPS5 RPUSD1 RPUSD3 RRP1B RTEL1 RTF1 RTL3 RUNX3 RWDD2B RXFP4 SAE1 SAMM50 SANBR SAYSD1 SCAP SCD SCNN1D SDHB SEC11A SEC14L3 SEC22A SELE SHANK2 SHH SIRT4 SKAP1 SKI SLC12A1 SLC13A5 SLC14A2 SLC16A11 SLC22A2 SLC22A25 SLC25A28 SLC25A45 SLC26A2 SLC2A8 SLC30A3 SLC35E2B SLC39A3 SLC50A1 SLC66A2 SLC6A4 SLC7A7 SMAD3 SMAP2 SMG5 SMIM35 SMIM7 SNF8 SNRNP200 SNTB2 SNX33 SNX6 SOD1 SOST SP100 SPAG6 SPATA31F3 SPC24 SPEM3 SPN SRSF12 SSTR2 SSUH2 STAT4 STING1 STIP1 STMND1 STOML1 STX6 SULT4A1 SUMF2 SUN1 SVEP1 SYNE2 SYT11 TACR2 TARDBP TAS2R1 TAS2R38 TBC1D13 TBC1D20 TBC1D21 TBC1D8B TBP TBX10 TCAIM TCEA1 TET3 TG TGM1 THAP7 THUMPD3 TK2 TLR1 TLR10 TLR6 TMBIM6 TMCC2 TMCO4 TMEM116 TMEM150B TMEM151B TMEM185A TMEM200A TMEM214 TMEM44 TMPRSS2 TNFRSF10D TNFSF10 TNS2 TOP2A TPD52L1 TPI1 TPM1 TPM3 TPO TPPP2 TRAFD1 TRAPPC1 TRAPPC10 TRIM38 TRIM41 TRIM46 TRPS1 TSLIG2 TSPAN1 TTC24 TTC31 TTLL8 TULP2 TWF1 TYMP UBAC1 UBE2J2 UBE2L3 UBFD1 UCP2 ULBP2 UMPS UNK UROC1 USP24 USP30 USP32 USP7 USPL1 VAMP4 VAMP8 VASH2 VIPAS39 VN1R5 VPREB3 VWA5B1 YKT6 ZBED8L ZBTB14 ZBTB32 ZC3H11B ZC3H18 ZCCHC14 ZDHHC1 ZDHHC16 ZFP1 ZFP3 ZFTRAF1 ZG16 ZNF112 ZNF335 ZNF483 ZNF513 ZNF546 ZNF559 ZNF582 ZNF599 ZNF667 ZNF678 ZNF778 ZNF784 ZNF843 ZNF862 ZSCAN10
Column: Table_4.xlsx-Supplementary_Table_S4-Unnamed_6

Genes (931): ABCA1 ABCC9 ABHD12B ABHD17C ACER3 ACRV1 ACTN2 ACVR1B ADAM23 ADAMTS2 ADAMTS4 ADAMTS7 ADAT2 ADCY1 ADGRA3 ADGRG6 ADGRL2 ADGRV1 ADNP ADRA2B AGL AGTR1 AKNAD1 AKR1C1 ALDH1L1 ALG10B AMBN AMIGO1 ANGPTL1 ANK2 ANKRD29 ANKRD6 AP1S2 APOBEC3B APOD APOL4 AQP4 ARAP2 ARB2A ARHGAP33 ARHGEF38 ARL6IP1 ARLN ARNT2 ARX ASCL1 ASF1B ASPA ASPM ASPN ASRGL1 ATAD2 ATAD5 ATP1B3 ATP8A1 AUNIP AVPR1A AXIN2 B3GALT2 B3GAT1 B4GALNT3 BAG2 BARD1 BCHE BCL2L11 BEST3 BIK BIRC5 BLM BPIFC BRINP3 BTBD17 BTBD3 BUB1 C18orf54 C1QTNF2 C1R C1RL C1S C2CD4C C6orf118 C9orf40 CA2 CACNB4 CACNG1 CACNG4 CACNG7 CADM1 CALHM5 CALML4 CAMK2A CAMK2D CAMKK2 CAPN5 CARD6 CASD1 CBFB CBL CBX2 CCDC80 CCDC88A CCDC88C CCNB1 CCNB2 CCNE2 CCNF CCNG1 CCNG2 CCNJL CD101 CD302 CD74 CDC20 CDC25B CDC25C CDC42SE2 CDC7 CDCA7 CDCA8 CDH11 CDH19 CDK1 CDK5R1 CELF2 CELF3 CELSR1 CEMIP2 CENPA CENPE CENPF CENPH CENPK CENPQ CENPU CENPV CENPW CEP128 CEP15 CEP162 CEP55 CEP68 CEP72 CER1 CERS6 CFAP276 CFAP418 CFAP95 CFI CHD7 CHIA CHL1 CHML CHPT1 CHRDL1 CHRNA3 CHRNA5 CHRNB2 CIART CIP2A CIT CKAP2 CKAP2L CLDN11 CLIP3 CLU CLVS1 CMTM4 CMTM5 CNKSR2 CNKSR3 CNTFR CNTNAP1 COBL COCH COL15A1 COL20A1 COL5A3 COL7A1 COPG2 CRB1 CRB2 CRH CRISPLD2 CROT CSE1L CSPG5 CSRNP3 CTNNB1 CTSO CTXND1 CYB5R5 CYBRD1 CYP17A1 CYP3A5 DAB2IP DBF4B DCK DCLK1 DCLK2 DCUN1D1 DCX DDAH1 DDC DDHD1 DDIAS DEAF1 DEGS2 DENND1A DENND2A DEPDC1 DEPDC1B DGKB DIAPH2 DIP2B DIPK2A DLG5 DLGAP1 DLGAP5 DLL1 DLL3 DLX1 DLX2 DLX5 DLX6 DNA2 DNAH7 DNM3 DOCK6 DOCK7 DPP6 DPY19L1 DPYD DPYSL3 DPYSL4 DTL DUSP10 DUSP16 DUSP18 E2F1 E2F2 EBF4 ECM1 ECM2 ECRG4 ECT2 EEIG2 EIF5A2 ELAVL2 ELAVL4 ELOVL2 EMID1 ENDOD1 EPB41L5 EPHA4 EPHA7 EPS8 ERBIN ERP27 ERV3-1 ERVMER34-1 ESCO2 ESPL1 ETFRF1 ETNK2 ETV6 EXO1 EXOSC9 EXTL3 F5 FAABTP FAM107B FAM117B FAM124A FAM171A2 FAM171B FAM181A FAM181B FAM234B FAM76A FAM86B1 FAM89A FANCD2 FANCD2OS FANCI FAP FBXL7 FBXO3 FCGR1A FCHO2 FEZ1 FGD3 FGD6 FIRRM FLCN FLOT2 FMNL2 FNDC11 FOS FOXD3 FOXG1 FOXM1 FOXN2 FOXO1 FPGT FRMD4A FRMPD3 FRZB FZD3 GAB1 GAD2 GADD45G GALNT2 GALR1 GAP43 GAS2L3 GCA GCNT2 GDAP1 GDF11 GDPD1 GDPD2 GEN1 GINS1 GIPC3 GJB2 GLCCI1 GLCE GLIS3 GLO1 GLYATL2 GNAQ GNG2 GPC2 GPD1 GPM6B GPR137B GPR137C GPR149 GPR161 GPR17 GPR183 GPR88 GPRC5B GPRIN1 GRAMD1C GRIA3 GRIK3 GRIK5 GSKIP GSTA4 GSTCD GSX2 GTSE1 H2AC20 H2AC8 H2BC8 H3C6 HACD3 HAPLN1 HASPIN HCN4 HDGFL3 HECA HECTD2 HELLS HELT HES5 HES6 HIP1 HLA-DPA1 HLA-DQA1 HLA-DQB1 HLA-DRA HMCN1 HMGB1 HMGCLL1 HMMR HOMER3 HSD11B1L HUNK IGF2BP1 IGFBPL1 IGLON5 IGSF11 IKZF2 IL33 IL6R INAVA INSM1 INSYN2A INTU IQCK IQGAP2 IQGAP3 IRF9 ISOC1 ITGA11 ITGA6 ITGBL1 ITM2B ITPK1 ITPKB ITPR3 JAM2 JPH1 KALRN KANK4 KANSL1L KATNAL1 KAZN KCND3 KCNIP4 KCNS3 KIAA0319 KIAA1549 KIAA1549L KIF13B KIF14 KIF15 KIF18A KIF18B KIF20A KIF21B KIF2C KIF4A KIFC1 KLF12 KLHDC8A KLHL23 KLHL34 KLHL42 KMO KNL1 KPNA2 L1CAM LAMA3 LANCL1 LAPTM4B LBR LCA5 LDLRAD3 LEF1 LEKR1 LEPROT LGALS3 LGI4 LHFPL3 LHFPL6 LIFR LIMD1 LIMD2 LIN9 LMNB1 LMO1 LOC102724428 LPAR6 LRFN4 LRIG1 LRR1 LRRC40 LRRC4C LRRC57 LRRC8B LRRC8D LRRN3 LTF LY6H MAB21L2 MAGI1 MAML2 MANEA MAP2 MAP3K1 MAP3K20 MAPK10 MAPK11 MARCKS MARCKSL1 MARVELD3 MBNL3 MCC MCU MCUB ME2 MED21 MEGF9 MELK METTL24 MEX3A MGAT3 MGAT4C MKI67 MLC1 MLLT11 MLLT3 MMP11 MMRN1 MMS22L MN1 MOB1B MOB3B MOXD1 MPHOSPH6 MR1 MRTFB MSI2 MSMO1 MT3 MTMR11 MTMR8 MVB12B MYBL1 MYBPH MYBPHL MYCL MYO16 MYO1B MYO5B MYO6 MYORG MYT1 MYZAP NADK NAE1 NAXE NBL1 NCAPG NCAPG2 NCAPH NCK2 NDC80 NDNF NDUFB5 NECAB1 NEDD1 NEDD4L NEFL NEGR1 NEK2 NEMP2 NEO1 NETO2 NEURL1B NFAM1 NGFR NIN NKAIN3 NKAIN4 NLGN4X NMU NNAT NOTCH1 NOTCH2 NOVA1 NOXA1 NPY NRARP NREP NRXN1 NT5DC4 NTRK2 NUDT10 NUF2 NUMBL OAZ2 OFD1 OGDHL OIP5 OLIG1 OLIG2 OPN3 OPRD1 OR2L13 ORAI1 OSBPL6 PABIR2 PABPC5 PACC1 PACS2 PAH PAK3 PAK5 PAQR6 PARPBP PBK PBLD PBX1 PBX3 PCDH9 PCDHA4 PCDHB10 PCDHB14 PCDHB15 PCDHB2 PCGF3 PCGF5 PDE4B PDE5A PDGFD PDGFRA PDS5B PDSS1 PDZD4 PER3 PGAP1 PGGHG PGM2L1 PHACTR1 PIK3R3 PITX1 PKIA PLA2R1 PLCL2 PLEKHB1 PLEKHF2 PLEKHH1 PLEKHO1 PLEKHS1 PLIN1 PLK1 PLK4 PLP1 PLPP3 PLPPR3 PLS1 PMCH POLE POLR1F POPDC3 POU2F1 POU3F2 POU3F4 POU6F1 PPM1E PPM1L PPP1R13B PPP1R14C PPP2R3C PPP2R5D PRKAR2B PRKCQ PRKD3 PRKG1 PRMT3 PROCR PRR19 PSD3 PTAR1 PTBP2 PTCHD4 PTGFRN PTP4A3 PTPN21 PTPN9 PTPRD PUDP QKI RAB23 RAB29 RAB31 RABGAP1L RAD51AP1 RAMP3 RARA RBBP8 RBL1 RCBTB1 RCBTB2 RDM1 RESF1 RFC3 RFC5 RGS17 RGS6 RHBDL3 RHOBTB3 RHOJ RIMKLB RIPPLY1 RIT1 RLN1 RMI1 RMI2 RNF180 RNF228 RRAGD RSPH10B2 RTKN2 RXRG RYBP S1PR1 SACK1D SACK1H SACS SALL2 SAMD12 SAMD5 SANBR SBK1 SC5D SCG3 SCGN SCN1A SCN3A SCN9A SCRIB SCUBE2 SELENOP SEMA6C SEPTIN10 SEPTIN11 SESTD1 SETBP1 SETMAR SEZ6L SFR1 SFRP1 SFXN5 SGCB SGO1 SGO2 SGSM2 SH3BGRL SH3RF3 SHISA6 SHROOM2 SIGLEC10 SKA2 SKA3 SLAIN1 SLC16A4 SLC17A8 SLC1A2 SLC1A3 SLC24A3 SLC27A3 SLC29A4 SLC32A1 SLC35A1 SLC35D2 SLC35E4 SLC35F1 SLC35G1 SLC38A6 SLC39A10 SLC44A3 SLC44A5 SLC45A3 SLC6A6 SLC8B1 SLC9A2 SLC9A4 SLCO5A1 SLITRK2 SLK SMARCC2 SMARCE1 SMC2 SMOC2 SNCAIP SNN SNTG1 SNX10 SNX6 SOCS6 SORCS2 SOX10 SOX11 SOX4 SOX5 SP4 SP5 SP9 SPAG5 SPATA13 SPC24 SPC25 SPIDR SPINDOC SRC SRPK1 ST18 ST6GAL1 ST6GALNAC5 ST8SIA1 ST8SIA5 STAG3 STARD8 STAU2 STK32B STK33 STK39 STMN1 STMN3 STX7 SULT1C4 SUN2 SYNC SYNE2 SYTL4 TAF1B TAF9B TAFA5 TAMALIN TCEANC TCF4 TCF7L1 TEAD1 TEF TEKTIP1 TGFBR1 TGIF2 THSD4 TIA1 TIAM1 TIGD3 TIMELESS TLE2 TLE5 TMCC2 TMEM100 TMEM108 TMEM131L TMEM132B TMEM132C TMEM132D TMEM169 TMEM171 TMEM200C TMEM240 TMEM26 TMEM38A TMEM44 TMEM47 TMEM51 TMEM65 TMEM74 TMOD3 TMPRSS5 TMSB15A TMSB15C TNFRSF11B TOP2A TOX3 TP53BP2 TP53I11 TP53INP2 TP73 TRIL TRIM13 TRIM36 TRIM47 TRIM59 TRIM62 TRIM9 TRMT5 TROAP TRPC7 TSC22D4 TSPAN14 TSPAN17 TSPAN7 TTC21B TTLL9 TUBA1B TUBB2B TXNDC16 UBA3 UBE2D1 UBE2QL1 UBXN2A UNKL USP44 UTP20 VANGL2 VAX1 VOPP1 VRK1 VRK2 VSIG10 WBP2NL WDCP WDR47 WDR76 WNT7A WT1 YAP1 YPEL1 YWHAQ YWHAZ ZBTB33 ZC2HC1A ZDHHC13 ZEB2 ZFP1 ZFP36L2 ZFTA ZMAT3 ZMYND10 ZNF107 ZNF117 ZNF124 ZNF273 ZNF319 ZNF367 ZNF462 ZNF468 ZNF474 ZNF483 ZNF486 ZNF519 ZNF624 ZNF626 ZNF670 ZNF675 ZNF680 ZNF681 ZNF701 ZNF703 ZNF704 ZNF710 ZNF730 ZNF737 ZNF738 ZNF775 ZNF821 ZNF845 ZNF878 ZNRF3 ZSCAN9 ZSWIM5
Column: Table_4.xlsx-Supplementary_Table_S4-Unnamed_28

Paper: PMC13461556
